Paper: PMC11353785
Gene lists read by software from the paper's tables and supplementary files (Rummagene). Names were converted to human gene symbols, whatever the organism studied; row order is not kept.

Column: genes-15-01017.nxml-Table_1-Markers_Regulators
Genes (9): CCN5, DLK1, MECOM, NKX1-2, RB1, SIAH2, TCF7L1, ZEB1, ZNF467
